Paper: PMC4610049
Source: Rummagene, which extracts columns of genes from supplementary tables. Genes are given as human symbols even where the study used another organism, and not in the table's order.

Column: v1.xml-Table_I-Gene
Genes (5): APEX1, APTX, FAAP24, H2AX, XRCC1
